Paper: PMC3784284
Gene lists read by software from the paper's tables and supplementary files (Rummagene). Names were converted to human gene symbols, whatever the organism studied; row order is not kept.

Column: supp_awt236_brain-2013-00557-File010.docx-0-Unnamed_0
Caption: Supplementary Data
Genes (21): ATXN2, CACNA1A, ATXN3, BEAN1, AFG3L2, SLC1A3, PLEKHG4, ITPR1, PPP2R2B, FGF14, ATXN10, CACNB4, KCNC3, TBP, PRKCG, ATXN1, ATN1, KCNA1, SPTBN2, TTBK2, ATXN7

Column: supp_awt236_brain-2013-00557-File010.docx-0-Unnamed_1
Caption: Supplementary Data
Genes (20): TTPA, GRM1, ATM, ABCB7, VLDLR, MRE11, SIL1, KCNJ10, SYNE1, ATCAY, DARS2, SETX, AAAS, SACS, TDP1, RUBCN, FXN, APTX, COQ8A, MARS2

Column: supp_awt236_brain-2013-00557-File010.docx-0-Unnamed_2
Caption: Supplementary Data
Genes (18): MYO5A, RELN, TRPC3, DST, RBFOX1, KCNJ6, USP14, AARS1, HERC1, SNAP25, CHD6, GRID2, ATP2B2, RORA, SLC12A6, DNAJC19, AGTPBP1, AFF1

Column: supp_awt236_brain-2013-00557-File010.docx-0-Unnamed_3
Caption: Supplementary Data
Genes (31): IARS2, WARS2, TARS2, LARS2, CARS2, RARS2, CARS1, DARS2, FARSA, HARS2, DARS1, YARS1, VARS2, FARSB, IARS1, YARS2, NARS2, PARS2, EPRS1, NARS1, SARS2, LARS1, HARS1, RARS1, WARS1, KARS1, FARS2, TARS1, EARS2, AARS2, VARS1

Column: supp_awt236_brain-2013-00557-File010.docx-0-Unnamed_4
Caption: Supplementary Data
Genes (6): TINF2, SCN1A, GAN, PRPS1, SLC6A19, PSAP

Column: supp_awt236_brain-2013-00557-File010.docx-0-Unnamed_5
Caption: Supplementary Data
Genes (7): EN2, RAB3A, AIFM1, EEF2, EN1, KLHL1, SYNE2

Column: supp_awt236_brain-2013-00557-File010.docx-0-Unnamed_6
Caption: Supplementary Data
Genes (10): CC2D2A, CEP290, INPP5E, NPHP1, AHI1, RPGRIP1L, TMEM216, TMEM67, ARL13B, OFD1

Column: supp_awt236_brain-2013-00557-File013.docx-0-Gene
Caption: Supplementary Data
Genes (63): SNAP25, CARS2, APTX, KCNC3, ATXN1, ITPR1, INPP5E, ATXN2, AGTPBP1, VARS2, RBFOX1, LARS2, FARSA, WARS1, MRE11, AFF1, AFG3L2, MYO5A, VARS1, USP14, COQ8A, ATXN10, SARS2, DARS1, TDP1, SPTBN2, TTPA, BEAN1, EARS2, KCNJ10, ATM, SYNE1, EEF2, AARS1, NARS2, FXN, CACNA1A, CC2D2A, ATP2B2, PRKCG, CEP290, CARS1, VLDLR, SIL1, DNAJC19, CHD6, GAN, ATXN3, TTBK2, HERC1, RARS1, SETX, ATCAY, PLEKHG4, RUBCN, EN2, CACNB4, SYNE2, RPGRIP1L, AARS2, AIFM1, AHI1, SACS
